Paper: PMC11977510
Source: Rummagene, which extracts columns of genes from supplementary tables. Genes are given as human symbols even where the study used another organism, and not in the table's order.

Column: SC-016-D5SC01050K.nxml-Table_1-Unnamed_2
Genes (8): CPA1 C4A C2 C9 C7 C3 C6 C5

Column: SC-016-D5SC01050K-s001.pdf-17-Unnamed_1
Genes (11): C7 C3 C12orf57 SUPT20H C2 CPA1 C9 PLAC8 C6 C4A C5
